Paper: PMC6835137
Source: Rummagene, which extracts columns of genes from supplementary tables. Genes are given as human symbols even where the study used another organism, and not in the table's order.

Column: arm-2019-43-5-555.nxml--Level
Caption: day and night (continuous). One year after the start of ITB, the SCI patients (**Table 3**)  Patients with spinal cord injuryC3C4C5C8C7T4T7T11T1
Genes (6): C4A, C5, C7, C3, CD2, CD4
